Paper: PMC6880043
Source: Rummagene, which extracts columns of genes from supplementary tables. Genes are given as human symbols even where the study used another organism, and not in the table's order.

Column: mSystems.00612-19-st001.xlsx-TEDDY_table_S1_alpha_beta_unsor-Unnamed_1; mSystems.00612-19-st002.xlsx-Table-Unnamed_1
Genes (4): PCSK5 PC PCSK7 PCSK9
